Source: Rummagene, which extracts columns of genes from supplementary tables. Genes are given as human symbols even where the study used another organism, and not in the table's order.

Genes (10): IL4, IL5, IL13, NETO2, TNFRSF18, IL9, IL22, IL17A, RGS2, TNFSF11
Column: v1.xml-Table_2-CXCR5

Paper: PMC3928076
